Source: Rummagene, which extracts columns of genes from supplementary tables. Genes are given as human symbols even where the study used another organism, and not in the table's order.

Genes (540): FASTKD4, NDUFAF2, ABCB7, ADPRS, NUDT19, PARL, GLRX5, GCDH, PDK1, COASY, CRAT, SDHA, ELAC2, PCCA, AASS, RPS10, ETFRF1, NDUFAF6, UQCC2, HNRNPA2B1, GSR, CS, TAGLN2, MRPS14, ALDH18A1, REXO2, NDUFS6, HNRNPAB, NLRX1, MRPL58, MRPL54, NDUFS8, NFU1, FBXL5, MRPL39, CPS1, MRPL13, RPS3A, ARG2, MRM3, MRPS30, TARS2, NFATC3, MRPL9, LAP3, ECHS1, MRPL35, HSDL2, ECH1, MRPS34, NIT1, HSPE1, STOML2, MRPS11, POLG, NUDT1, DLD, DARS2, ACOT1, ETHE1, PDK3, IDH2, TUFM, GADD45GIP1, MARS2, MRPL2, NDUFV1, SLC30A9, TOP3A, MRPS6, MRPS22, FAM185A, IDH3A, NT5DC2, ETFA, ATP5F1D, DLAT, DGUOK, LYRM7, AADAC, NDUFA10, MACROD1, ACAD10, MRPL49, ISOC2, SUPV3L1, MGME1, C1QBP, PAM16, MRPL21, HSD17B8, LARS2, MMUT, GPX1, MRPS18B, METTL6, MRPS28, SARS2, PTPMT1, PRORP, AKR7L, TRMT5, MRPS10, PDHA1, BCKDK, SLC25A13, LYRM2, COX7A2, BCKDHA, PRDX3, THEM4, NDUFAF5, NGRN, CDK5RAP1, ALDH1B1, MRPS25, TFAM, HARS2, MPC2, CRLS1, FASTKD1, FAM162A, TERF2IP, NDUFS4, MDH2, CPOX, NIPSNAP3A, LRRC10B, MCAT, DNAJC19, TSTD1, HADHA, MALSU1, IDH3G, TMEM70, DNAJA3, MRPS2, ATP5F1B, ERH, ME2, LIAS, MTPAP, ATPAF2, SELENOO, LONP1, TRAP1, ACAT1, NDUFAF7, ATP5PO, SUCLG1, TXN2, FHIT, NDUFS2, SDHAF2, SHMT2, ACAA2, NDUFAB1, MCU, GTPBP10, VIM, MTNAP1, NLN, HNRNPA1, NDUFB4, MT-CO1, ATP5PD, GFM1, ISCU, PNPLA8, NADK2, COQ5, RARS2, ATP5PF, NUB1, ABCB10, KRIT1, HINT2, HADHB, TUBA1A, CRY2, GTPBP8, GLUD1, UQCRC2, SOD2, GPT2, NDUFB9, MRPS15, MRPS31, MRPL10, FARS2, MRPL22, SPRYD4, ECI1, MIPEP, MTRF1, HSPA1B, FAHD1, MTERF4, COQ7, ALDH5A1, CLPP, MIEF1, GRPEL1, GUK1, FASTKD5, MRPL15, MRPS18A, MRPL20, PCCB, PRDX1, MPV17, NDUFB3, KARS1, MRPL30, NDUFA2, PUS1, GRSF1, PLPBP, MRPL38, PYCR2, AK3, PC, HAGH, ALDH1L2, SUCLG2, NDUFV2, COQ9, MRPS23, GATC, MRPL3, TRMT10C, ATAD3A, NDUFA5, MSRB2, IMMT, AFG3L2, WARS2, PNPT1, PDZD8, CCDC141, PTCD3, THNSL1, KCNN3, RPUSD4, ALDH2, FDX1, PMPCA, NENF, SLC25A20, EARS2, HSPD1, PDPR, MRPS17, QDPR, ECSIT, LYRM1, KYAT3, H2AX, CBR4, NME4, UQCRQ, SLC25A15, DAP3, TAF2, RTN4IP1, CISD3, MTIF3, MRPS12, CA5B, NDUFV3, ABAT, MRPL48, NDUFA7, COX7C, UQCRFS1, PMPCB, FDPS, ARL2, FDXR, MRPL46, TRMT11, DNLZ, MRPL47, SIRT5, MTHFD1L, GLS, PSMC3IP, MTHFD2, PPIF, PNKD, CPT2, MRPS21, NSUN4, TIMM50, CARS2, ETFB, AK4, TST, TAF15, SPR, SLC16A6, MRPL36, POLRMT, TMLHE, NDUFS3, COX4I1, NDUFS7, ACTG1, SLC25A14, ATP5PB, MTERF2, MRPS18C, YRDC, ALDH4A1, GTPBP6, EIF4A1, ACAD9, CTPS2, ACO2, SLC25A3, D2HGDH, DHTKD1, TAMM41, MT-ATP8, PIGL, NIPSNAP1, MTRES1, TRUB1, HSPA9, MTO1, NAXE, PDF, MRPL37, MTIF2, CCDC93, MRPL14, XPNPEP3, LYRM4, CLPX, UQCRC1, MTRF1L, MRPL28, ALAS1, TMEM223, OXA1L, ATPAF1, RCC1L, UQCRB, METTL15, TWNK, MRPL27, NDUFB8, ATPSCKMT, TFB2M, NDUFAF3, NT5DC3, CCDC51, IDI1, NNT, MTERF3, MRPL34, COQ8B, DMRT2, PITRM1, MPST, SDHAF3, COQ8A, MRPL23, LRPPRC, SND1, PPA2, SLC25A16, SLC25A21, NDUFS1, MRPS9, QRSL1, GUF1, ACSS3, TRMU, DMAC2, MRPL52, SLC25A24, SDHB, VWA8, ETFDH, PDP1, GLDC, MRPL24, TIMMDC1, METTL17, PPTC7, DBT, MRPS7, MRPL4, GLRX2, ATP5F1C, SUCLA2, MRPL55, MRPS35, MRPL32, ACADM, MRPL50, PARK7, COQ3, MIMS1, UQCC1, COX5A, DHX30, MRPL16, HDHD3, MRPS16, LETM1, MRPS5, ABHD11, COX7A2L, ECHDC1, ZNF730, ACSF3, HSD17B10, SIRT3, FMC1, DMAC2L, FASTKD2, FDX2, FBRS, RPL35A, ZAN, HDHD5, NSUN2, TACO1, GFM2, MRPL41, IVD, GOT2, BCAT2, MRPL33, MYO5A, PTGES2, HNRNPA3, NCF1, IARS2, ATP5F1A, IDH3B, FOXRED1, ATP5MK, NDUFB6, GARS1, DTYMK, SLC25A5, HMGCL, PDE12, MCCC2, HIBCH, H2BC21, PDSS1, PDGFRB, MRPL40, NOA1, LACTB2, ATP5MG, SSBP1, TMEM65, ACADVL, CYC1, VARS2, NDUFA6, TSFM, NEB, ACSS1, SQOR, ALDH7A1, OGDH, NIPSNAP2, ELP3, SLC25A22, PDSS2, HADH, PDHB, ACADSB, POLDIP2, MRPL12, PTCD1, MMAB, ACSF2, ACOT9, SLC25A33, AARS2, NDUFB11, TRMT1, BCS1L, L2HGDH, PTGR3, MRPS27, ABHD10, HSCB, FECH, NFS1, RMND1, NUBPL, CRYZ, BCKDHB, MT-ND1, TXNRD2, SLC25A11, NDUFAF1, MRPS26, GCSH, PCMT1, TIMM44, SLC25A6, KGD4, BPHL, NDUFAF4, PDHX, PSMC6, UNG, OXSM, ANGEL2, MRPL19, PREPL, ALDH6A1, MRPL45, SLC25A32, ATAD3B, YARS2, FH, APOA2, FLAD1, OXCT1, COX5B, OAT, MRPL1, CYP51A1, ATP5IF1, ALKBH1, PDK2, ECI2, MRPL44, NDUFA12, CHCHD1
Column: 42003_2024_6112_MOESM4_ESM.xlsx-c_Biotinylated_protein-Gene_names

Genes (587): SLIRP, NDUFB9, MRPL24, PDHA1, FECH, MTRF1L, MCU, ADPRS, PARS2, HNRNPR, FLAD1, MGME1, TRAP1, PPA2, MRPS14, ACADSB, CCDC90B, GRPEL1, AP3B1, NSUN3, C1QBP, DUT, SELENOO, CBR4, TFAM, MRI1, OXSM, AK4, MTNAP1, NDUFAF3, SLC25A4, DLAT, CDK5RAP1, MAPRE2, ALDH18A1, MAP2K2, CPT2, OSGEPL1, MRPL9, MRPS26, LARS2, PYCR1, NUDT8, TST, NSUN4, ISCA2, EIF2S2, HSD17B8, DNAJC11, ABHD11, UQCRH, TMLHE, MRPL2, STOML2, DAP3, ALDH1B1, DARS2, COX6A1, SDHAF2, RPA1, AURKA, PRORP, ABHD10, SCO1, MRPL19, ILF3, MRPL55, PCMT1, NDUFAF1, PGM3, MICU1, FDXR, GCDH, ALDH7A1, YME1L1, SRSF6, RTN4IP1, DCP1A, GTPBP3, UBAC2, NDUFA12, HMGCL, COQ3, GNAI3, ACAD9, TOP3A, VWA8, CCDC51, CRAT, COX5A, SAMM50, RTRAF, MRPL30, LONP1, VRK1, IDH3A, ACADM, PTCD3, TUBB8, MSRB2, PRPSAP2, MRPL44, DECR1, ACO2, MRPL3, TRMT11, RFC3, NME4, CBS, CISD3, MTFMT, DGUOK, NUDT19, TRMT2B, EARS2, MRPS12, MTG2, NDUFS1, FASTKD2, QTRT2, MRPL41, IMPDH2, MRPL58, SLC25A22, SUCLA2, RCC1L, ARG2, CYC1, C15orf61, MRPL48, PITRM1, MRPS10, CARS2, KARS1, OXLD1, MRPL34, GFM1, POLDIP2, MCAT, NDUFV2, SDHB, ATP5PD, ECSIT, NDUFB5, PPIF, NT5DC3, TFB2M, RBFA, NADK2, PSMD2, ATAD3B, MTERF4, HIBADH, PAM16, NDUFS6, ALDH4A1, MRM3, LIAS, ATPAF1, HSPE1, DMAC2L, PDHX, GRWD1, TLN1, MRPS27, DUS2, ATP5MG, PTRH2, DRG2, MOCS1, NDUFV1, ACSS3, ALDH5A1, KIFC3, TRIT1, ANGEL2, DNM2, LETM1, MRPL47, DMXL2, ALDH1L1, MRPL37, MPST, AUP1, ETFDH, PRKCD, QNG1, KYAT3, ACTL6A, TRMT61B, ATP5PB, TRMT1, DMAC2, MTIF2, SUGCT, METTL8, SPG7, IBA57, ETFB, PCNA, TRMT10C, ALAS1, LYRM4, NT5DC2, ARL2, PTPMT1, LRPPRC, FAM162A, MRPL53, YTHDF2, LYPLAL1, MTPAP, NDUFA13, RPA3, MRPL39, ATP5ME, IGF2BP3, FDX1, ATP5PF, NDUFS3, HSD17B10, NFU1, MCM5, LCLAT1, COX4I1, DTYMK, MDH2, NDUFAF7, NDUFAF5, AFG3L2, TACO1, MRPS7, ATP5F1D, MRPL13, COASY, MRPL23, ISCA1, METTL17, ECHDC1, GNL1, CPOX, FAHD1, FH, DDX28, COQ8B, MRPL40, NIF3L1, GRSF1, HSPA9, GOT2, UMPS, POLG, ECI2, NDUFS8, HERC2, POLRMT, GADD45GIP1, NDUFA9, MRPL20, PNPLA8, HACD3, IVD, OGDHL, PUS1, SSBP1, THNSL1, TIMM22, PRDX3, ACP1, ACAT1, IDH3B, SPRYD4, NME6, ECH1, ADO, FASTKD1, TARS2, FASTKD4, PDF, VARS2, NLRX1, RARS2, TAMM41, SPR, KIF11, AARS2, MRS2, SMC4, MRPL27, ABCB7, MRPS30, COX7A2, NDUFS2, HNRNPH3, PMPCB, MRPS9, C8orf82, IMMT, CS, HIBCH, HADHA, MRPL17, SARS2, NLN, SUCLG2, DNM1L, MRPL14, ISOC2, OXNAD1, ERAL1, SLC25A13, RIF1, PYCR2, L2HGDH, COQ6, NDUFA2, PDK3, GPT2, HUWE1, HNRNPLL, ACSM3, OAT, GRHPR, HDHD3, MRPS31, PMPCA, ACOT1, OXA1L, MRPL38, ETHE1, GPX1, UQCC2, QDPR, TRNT1, MRPS18A, ACAA2, TSFM, CUTA, NPEPPS, DDB1, ETFA, ACOT13, MTHFD2, SLFN11, NDUFAF4, GTPBP8, GUF1, NFS1, NUBPL, MTIF3, MIEF1, MTRF1, MRPL50, SDR39U1, NAXE, SBDS, OGDH, MRPS25, MECR, COQ8A, KGD4, TWNK, DBT, GRPEL2, PNPT1, IARS2, TRUB1, SUPV3L1, CPS1, IDH3G, HADH, MTERF2, MRPS5, MRPL32, ALDH1L2, PARK7, CHCHD3, NIPSNAP3A, MRPL10, DLD, CNP, MRPS6, RSAD1, ALDH2, TXN2, NDUFB10, GATB, ATAD3A, MRPL45, ACSS1, PDK1, LYRM2, RAB14, D2HGDH, MRPS22, CLPP, TMED10, MRPS18B, EIF3L, MRPL4, TRMT5, GTPBP10, HYOU1, NIPSNAP2, SLC30A9, DHTKD1, YRDC, PREPL, TIMM44, MIPEP, DHX30, XPNPEP3, PTCD1, AIFM1, TRMU, CLPX, TRIM25, DNAJA3, AP3M1, NDUFB4, FOXRED1, MRPL15, HSCB, LAP3, SRP72, FARS2, NOA1, MRPL12, YARS2, MARS2, GLRX5, PSMD11, MTX2, HDHD5, AKR7A2, ABCB10, METTL15, QRSL1, CHCHD6, NDUFA6, NDUFAB1, ACAD10, NUDT9, PNPO, ACSF2, AK3, SDHA, NIPSNAP1, ATPAF2, TFB1M, MRM2, ACADVL, DGLUCY, MRPL21, PLPBP, FDX2, MRPL18, COX5B, MACROD1, ALDH6A1, PDSS1, DDX47, BCKDHA, SCO2, PPTC7, GLS2, HIP1R, ELAVL1, CHD4, MRPL43, NNT, MTHFD1L, PRDX5, CDK2, CLYBL, GCSH, HINT2, ILKAP, NDUFAF2, KIF2A, EMC7, IDH2, PRKRA, FASTKD3, ISCU, PYURF, SLC25A24, NDUFA5, MRPL28, GLUD1, ITPA, YBEY, TXNRD2, MRPL11, DNAJC10, ACSF3, DLST, NDUFS4, HAGH, UQCRB, ACADS, SHMT2, HADHB, PDP1, MRPL52, PDHB, COQ5, DOCK11, NARS2, GSK3B, TIMMDC1, MRPL22, NSUN2, NDUFA10, MRPL42, NTPCR, PDE12, WARS2, PPP2R2A, MRPS2, MMUT, MRPS35, ECI1, LYPLA1, ACOT9, PPOX, PRPS2, NDUFA7, NDUFAF6, MTO1, OPA1, GUK1, PTGR3, MRPS16, BCS1L, MRPS34, PDPR, DCXR, LOXL3, PDSS2, GLDC, GTPBP1, GSR, POLD1, ELAC2, RPA2, BCKDK, MICU2, SIRT5, ECHS1, TRMT112, SDHAF4, RPUSD3, EIF2AK2, GEMIN5, AASDHPPT, MRPS15, ME2, UQCRC1, PTPRU, DDX1, FASTKD5, ARCN1, MRPL46, GLS, SHC1, NDUFB6, SLC25A12, NDUFS7, MRPL49, MRPL1, LYRM7, HARS2, TRUB2, AASS, AFG1L, SIRT3, MRPL57, FAHD2A, MRPS24, BCLAF1, NEURL4, ATP5PO, MRPS23, CRYZ, GFM2, CHDH
Column: 42003_2024_6112_MOESM5_ESM.xlsx-Sheet1-Gene_names

Genes (1017): DDX3X, CEP85, SCRIB, CAND1, CRK, APRT, ITGB1, PSMD3, ANKHD1, PRMT1, CFL1, NEFL, AHCYL1, PSMA5, SRM, PLCG1, FHL1, PGM1, HSP90AB1, SMC1A, CUEDC2, HNRNPA2B1, CFAP298, NUP37, CDC37, EEF2, CIAO2B, ELAVL2, GSR, EIF2S1, IRS4, CKS1B, KRT18, TXLNG, UFD1, NECAP2, VPS41, ACLY, MPZL1, CHMP5, EIF3F, HNRNPAB, TRIP6, CKAP2, STAU2, HUWE1, PPP2R5D, MSI1, CDV3, PLS3, PSMD8, SNX6, ZNF598, EIF4A2, RPL31, TMED10, ATP6V1G1, HDLBP, RPL11, ARFGAP3, EIF3I, RIOK2, DYNC1H1, PRMT3, RBX1, NCAPD2, DVL3, ZNF22, S100A11, CCT7, SAMD4B, KPNA1, CAPRIN1, PDLIM7, NUP42, PRRC2C, CRMP1, OSBP, TJP2, AFDN, YWHAZ, WIPI2, EIF3K, SRSF2, SRI, TUBA1C, GRAMD1A, INA, RBMX, FAF1, CYP51A1, KARS1, FUBP1, RPS27A, GEMIN5, ALDH1A2, CMBL, MYL6, SAR1B, NOP16, RPS4X, PSMD9, TAX1BP3, PRMT5, PNRC2, GART, APOBEC3C, RPL26L1, EIF3G, BAG3, NARS1, PAWR, ABCC1, LIX1L, QDPR, RPL13A, EXOSC6, SPAG9, KIF11, THOP1, LTV1, PSMC1, SF3A3, IPO5, HNRNPA1, ATG3, PSMD10, EIF3D, USP14, NACA, EFTUD2, MMACHC, KPNA2, SDCBP, CORO1C, IMPDH2, RAI14, CPEB4, WBP2, GSKIP, EIF3B, EDC3, RPS12, RUVBL2, NECAP1, LEMD2, TSN, SYNJ2BP, AURKB, XPNPEP1, HYPK, NOTCH2, EIF2B4, PSMB5, ADA, TPD52, RAC1, PRAMEF1, TMX1, KIFBP, ARF5, SLC12A2, PSMA3, MAP7D3, TRIM28, YWHAE, CNOT1, TFRC, TRIM25, DTWD2, ADSL, COPB1, NUDT5, HPRT1, DBNL, RPL5, SRSF1, TKFC, SCML1, SNAP29, ADAMTS9, CPOX, CPSF6, PYM1, ABLIM1, RRM1, TKT, FXR2, PPP2R2A, LRRFIP1, SYNCRIP, G3BP1, TBCA, SRSF7, SEC16A, PACSIN2, FUS, PSMA4, ATP6V0D1, TNIK, EIF3A, CAPZB, CALD1, MAD2L1, HNRNPA0, EEA1, BASP1, PSMC2, IGF2BP3, DDRGK1, EIF3H, LLGL1, TRAK2, KCTD5, NUP62, PRKCD, LARP1, PGRMC2, SNU13, ARPIN, F11R, HNRNPUL1, ELOVL4, PIEZO2, CUTA, VPS35, CAP1, GAPDH, IPO9, PITPNB, RNF185, CDKN2A, RPL35A, MSN, CRKL, NOLC1, PALLD, PTBP3, RNASEH2A, PFAS, PEBP1, CAV1, HSPA12A, MPG, BID, DNAJA1, C5orf15, ADRM1, ZYX, CNN3, CCT8, LRRC59, SKIC3, ACTR10, DSP, PAIP1, TTK, ARPC3, CNBP, CORO7, TK1, KYAT3, CANX, SMG1, LARS1, ZCCHC3, NOAZFP, ASCC3, DNAJB1, SYNGR2, CIBAR2, TRA2B, ACTBL2, WDR44, SRSF6, PXN, ABCF1, PDCD6IP, WARS1, RPL23A, NAP1L4, TPPP, IQGAP1, PPP1R14B, SDC2, YBX1, NPM1, RPSA, CLIC1, UBL5, DDX5, NDC1, TTC1, PLEC, MAP7, FKBP3, TPM3, STX7, ENAH, ARL6IP5, MOV10, CSRP2, MATR3, RNF181, EIF5, YIPF5, RACK1, TOR1AIP1, VIM, SNX12, LIMD1, SRRM2, UFC1, LSM14B, SLC38A2, TACC3, RBM25, EGLN1, RPL26, SNRNP200, RAB7A, DVL2, VCL, WDR62, RBM3, NOL11, CCT2, SETDB1, UBE2N, CLINT1, LSR, SLK, SLC1A5, HNRNPA3, RC3H1, PGK1, PURB, FMR1, HNRNPH3, CLASP1, TYMS, RAD23A, CCDC61, SRA1, RPL7A, TIAL1, DDB1, KIF5B, DPP3, EPB41L3, PABPC4, PDAP1, SON, LAMTOR1, HADH, PLPBP, SMS, DLG1, DNAJA2, AMOT, YTHDF2, CTNND1, PRDX2, NDC80, M6PR, CALU, SPC25, CC2D1A, ENSA, GRIP1, EIF4G1, AACS, SH3GL1, PKM, SMG5, TFG, KIF1B, COASY, RPAP3, KTI12, FKBP8, YTHDF3, RPS17, SLC35B1, SACK1D, ATP6V0A1, NUDCD2, PPP2R1A, PELO, CENPV, SNUPN, HSPA4L, DHX30, RPS3, HNRNPR, PURA, TAGLN3, AIMP2, VPS4B, HELZ, KPNA6, DDI2, CASC3, VARS1, FASN, RPS29, IKBKG, PDCD6, LMNB1, EIF4E3, NAP1L1, TSG101, ACTL6A, ANXA11, AKAP1, ANXA2, YWHAQ, PUM1, NEBL, DESI1, MYH10, CNOT9, HMGB1, IPO4, RABGGTB, IFT74, WASL, RPS6, HNRNPK, LUZP1, OLA1, DNM2, TMOD3, RNF25, VCP, COPB2, PAK4, MAP1B, NHLRC2, HDGF, PM20D2, BAG4, DHX36, LSM12, PSMC5, ACTA1, TBCB, SKIC8, CNN2, LASP1, BLVRA, EEF1D, ATXN2L, TARS1, ATXN10, CYSTM1, UBE2M, FLVCR1, SEC23B, HDAC2, DENR, PPP1CB, TDRD3, IPO7, EEF1G, NASP, FAM222B, XPOT, ZC3HAV1, SPART, SPTBN1, MTHFD1, IMPDH1, FAM120A, METAP1, GOLGA5, CPNE3, KCTD12, CSNK2B, RANGAP1, SYAP1, ACTR1A, TJP1, PHKA1, CDK6, TRIM26, YWHAG, PFDN6, TAGLN2, ESD, DCP1B, CDC20, RPS13, ELP1, OSTF1, KIAA1191, NEK9, DYNC2H1, LCP1, ASNS, BCAR1, CDKAL1, DNAJB6, TXLNA, DNAJC2, KIF5C, RPS18, NRDC, ATP1A1, SAR1A, EIF1, TP53BP2, PTPRK, METTL2B, LARP4, PAK2, RIPK1, HNRNPU, DOCK11, ARFGAP2, CHORDC1, GNG13, AFG2A, FDPS, STAU1, SEC22B, ECD, PSMB2, NUP88, CYP7B1, DDX20, TELO2, NSF, LSM2, ARFGAP1, EIF4B, SERBP1, SND1, GCN1, VDAC3, HMGCS1, ALYREF, AKAP12, XPO1, FUBP3, DCP2, EMD, RPL14, SIRT2, PGRMC1, CSTB, CCDC25, VPS33A, RUVBL1, CDK4, ACP1, PLEKHG4, MAP4K5, REPS1, AP1M1, IGF2BP1, FARSA, ADAM20, NUP54, CD151, TXNRD1, PIH1D1, ARHGDIA, PABPC1, UCHL3, TRAFD1, BCLAF1, PGAM1, SH3GLB1, SPEN, EPB41, CLIC4, GRSF1, WDR1, TBL1XR1, ARPP19, TPP2, DHX9, FAM168A, LSM1, PTTG1IP, EZR, GPI, ALDOA, PPP5C, CSK, COTL1, AHCY, PTPN11, SESN1, NUFIP2, G3BP2, NT5DC1, PDLIM1, UPF1, SPTAN1, DCP1A, SF3B3, PTK2, USP10, DSG2, NT5C2, TUBB, GIGYF2, UBAP2, ACIN1, LDHA, ANXA5, WIPF2, SUGT1, FIS1, AP2B1, TUBB4B, GDI2, ADK, RABEP1, AHSA1, JUP, NAA50, EPRS1, PSME2, SFPQ, GP2, FKBP1A, HGS, YTHDC2, RANBP2, TUBB2B, RPS9, FBXO45, KPNA4, METTL2A, MAPKAPK2, CAT, CSDE1, PMM2, IARS1, NRBP1, XPO7, CDC26, HNRNPH1, ANXA4, HNRNPD, PARP1, PSMC3, MAPRE2, RHOA, RPL30, COPS6, CCT4, EIF5A, ZNF879, RARS1, CHAC2, CARHSP1, GSK3A, RPTOR, GNPDA1, MMP8, KIF1A, CACYBP, DARS1, CAPZA1, NENF, CTTN, HNRNPM, TMEM43, IFT25, CCT5, CKAP5, ZC3H15, SLC12A4, MARF1, EIF4A1, TRIP13, NFX1, EIF6, RPS3A, ACADVL, ABI1, SPR, FXR1, RAB35, HSP90AA1, ABCD3, PSMF1, ARIH1, CRIP2, MKRN2, C8orf33, TSLIG3A, TUBB2A, CAPN7, HINT1, INTS7, PATL1, DDX1, BRCC3, PRKAR2A, H2AX, STRAP, SNRNP70, LPP, EPS8, CCT3, ZWINT, SHTN1, OCIAD1, ATP6V0A2, NOB1, PCBP2, PRRC2A, SHMT1, SMYD5, CNGB3, RPL8, OTUD7B, DBN1, BMPR2, PTBP1, EIF5B, COPZ1, DNM1L, EIF4E, OTUB1, ROCK2, PDXDC1, RAB1A, PRDX6, RBM14, TIA1, LSM14A, BBS9, EIF2A, LIMD2, VPS26A, SNRPE, GRB2, COPS3, VPS28, PFKP, RAN, LIMA1, ACBD3, AAAS, GSTO1, ARHGAP17, CLASP2, TSR1, UBAP2L, N4BP1, BAIAP2, RPS21, ASRGL1, PDLIM5, DHX29, DCTPP1, TCP1, CARM1, EDC4, HK1, RABGAP1L, SMAP1, NSFL1C, TTC4, PTGR1, RPL28, IPO8, UBA5, ATXN2, RPL29, SMC4, MCMBP, SRSF3, DYNC1I2, LSM4, CFAP20, UBQLN2, LANCL1, AP3D1, CCDC50, ATIC, SRP68, KPNA3, PEF1, GRIPAP1, PSMC4, MYG1, TTI2, AIP, RPL9, DYNC1LI1, ATP6V1B2, ILF3, USP5, PLIN3, IRAK1, CCNDBP1, PREP, RPL35, PCBP1, PDLIM3, FLNA, PA2G4, PPA1, CEP55, REEP4, LARP4B, RPL10A, FAM114A2, LDHB, RAB9A, SUPT5H, RPS5, NUDCD3, CLUH, YWHAB, MYO1E, CKB, RAB14, MCTS1, PCM1, FLII, PSMA2, MYH9, ACTN4, CLTC, XRN1, FKBP4, TNPO1, ILF2, PDCD5, MAP4, IGF2BP2, EIF4ENIF1, C5, NUDT1, PRPF8, GSPT1, YBX3, GBF1, PKP2, PFN1, IGBP1, CAPNS1, DCTN2, STIP1, ARHGEF2, ABI2, MCRIP1, OGA, ADD1, UBE2K, USP9X, SEC24A, SNX9, CIRBP, SCAMP3, CD2AP, EEF1B2, FAM168B, CDK1, EDRF1, YRDC, APOBEC3F, EIF4H, EPS15L1, TLN1, OTUD6B, PNRC1, GAPVD1, BROX, RPS10, GOSR1, HNRNPF, EIF3L, UEVLD, CTPS1, RTCB, FLNB, EIF4E2, MAPRE1, TAF15, CNOT12, OSBPL8, VTA1, NAA15, SRSF9, HNRNPDL, BUB1B, UAP1, PHPT1, BUB3, DYDC1, PEG10, RPS2, RBM4, KPNB1, UPF3B, VBP1, DIP2B, NUCLEOLIN, ERH, ABCE1, SORBS3, TMPO, SF3B5, RPL3, TUT4, TBC1D15, HSPA8, DDX6, STAT3, CAPN2, CBL, ANXA6, H4C1, USP16, ME1, MAPK3, SH3GLB2, CHMP4B, PRKAA1, POLR1C, COPA, CSRP1, VPS37B, PPP1R9B, PSMD11, NUP214, SMG9, PSMD2, PPIA, RILPL1, PFN2, UBE2C, EEF1E1, EPB41L2, HSPH1, COG6, NIP7, EIF4G2, GBE1, SF3B1, SZRD1, TSLIG3B, ENO1, RNF213, LCMT1, VPS26B, SEC24C, EIF4A3, TBCE, HSPA4, ELMOD2, SQSTM1, OCLN, YIF1A, FLOT2, PGD, PPP1R14C, NAMPT, KPNA5, LBR, STT3B, EIF3E, SNRPC, ERI3, DCTN1, COPE, RNH1, CKS2, PRDX1, GARRE1, NUDT21, KHSRP, ISYNA1, RPL37A, ADSS2, DDX17, PLXNB2, GOPC, PPP1CA, FAF2, RAE1, PTGR2, ELAVL1, IDE, BABAM2, YKT6, HNRNPL, ABRAXAS2, PPP1R12A, ACTN1, ITCH, CNOT4, LAMP1, CEP170, NAE1, PBK, ANXA7, AGL, EPPK1, FDFT1, CTNNB1, SMAP2, FSCN1, AARS1, MAPT, CEMIP2, PAICS, ACTR3
Column: 42003_2024_6112_MOESM8_ESM.xlsx-a_APEX2-Gene_Names

Genes (1138): SH2D4A, SOD1, TRIM28, KLC2, CSNK1E, PAF1, TTLL4, EMD, CEP350, ADISSP, HCFC1, CRYBG3, R3HCC1L, STAT3, TMPO, ELAVL1, PUM2, DST, TRIM26, PINX1, RPL4, CCDC6, BBS7, SNRPD2, TPD52, BCAR3, ACTG1, TRIP12, RALGAPB, EIF4ENIF1, TBC1D23, GSPT1, ABLIM1, PDLIM3, PSMA1, PABPN1, ASCC3, PCBP2, NUP155, TUT4, RANBP1, TES, GLO1, KIF14, MAP4, SRGAP2, MAP3K10, DENND4C, CNOT8, FASN, HSP90AB1, ARFGAP2, MAGED1, DNMBP, LIMD2, S100A11, PFDN2, BUB1, CCT4, ITGB1, SF3B1, TRIP6, IGF2BP1, IPO11, USP15, GIGYF2, RBM14, SF3B3, PKP2, POLR2D, DDRGK1, MAST4, ZC3H15, RAB3GAP2, KIAA1191, EEF2K, SQSTM1, G6PD, RTL8C, AHNAK2, MTR, CACYBP, ARFGAP1, SPART, SHC1, ELP4, BEGAIN, EIF4G3, CCT5, NUFIP2, ZCCHC14, MED23, EIF3A, CD2AP, SKIC2, ZNF516, SACK1G, SLC25A5, ILF2, NAP1L1, ZNF460, IGF2BP2, SNRPB, APBB1, BUD13, VPS13C, DENND1A, RPS14, SCD5, ZFYVE16, CBL, EIF4G2, PIK3R4, RGPD8, ARHGEF2, TRIM47, RPL24, TTC4, TMF1, LIMA1, USP7, PRRC2B, STRAP, GOLGA3, SPATS2L, TRIM37, CKB, THOC3, DBNL, YTHDF1, RBM17, ESPL1, MCCC1, SHMT1, RBM10, CEP170B, TXNRD1, ENAH, STAU1, NFX1, PI4KA, CPLX1, GKAP1, L1TD1, ERBIN, TRAPPC9, RPL9, LARS1, NEDD8, KCTD10, MYCBP2, KIF1A, TRAPPC10, RBM22, PDCD4, PYCR3, CLIC4, UTP14A, COG6, SBNO1, SMAD9, BAX, SOWAHC, CDC73, MEX3A, SLC16A1, LASP1, SPC24, NUP133, CCDC22, EGLN1, BTF3, CSK, PHKA1, TPD52L2, CAPN7, EXPH5, FAM193A, MCRIP2, PSRC1, LUZP1, HNRNPH3, DCTN4, RFC4, IPO9, GDI2, USP54, LIN54, PRR12, TUT7, TUBB, LRRC40, YEATS4, DDX3X, EXOC4, RWDD4, TTK, CNN3, NFATC1, PDLIM7, SRRM2, TMEM209, EPS15, TBC1D15, RPL7A, BLTP2, MAMLD1, ZNF703, CAMSAP3, EDRF1, ANKS6, ERICH1, SH3PXD2B, RICTOR, UEVLD, MELK, GRIPAP1, NUDC, MIA3, PCMT1, WNK1, DCTN2, IRS2, IGF2R, DDHD2, GGA2, INPP5F, MTRR, PBK, EIF4H, ZFAND5, ZNF638, BET1, TJP1, STAT2, NCAPG, PABPC4, MAPRE2, TLE3, CSDE1, SYNJ2, KNTC1, FGD1, PDLIM5, BUB1B, ERCC6L, EIF4G1, PPIP5K2, UBXN6, NF2, TMA7, PRDX1, SNCA, EEF1A1, TJP2, CNOT1, AASDHPPT, EIF3E, LIMD1, SKP1, LARP4, PAIP1, NSMAF, PHKA2, SNX2, NCAPH, POMP, EDC4, MRPL30, LSM12, RANBP3, OSBPL6, CCDC43, CDC123, MAFG, AKAP11, TAB3, DSG2, CIP2A, G3BP2, PDCD5, FKBP3, NEK9, UBR4, MYO9B, TNS3, PSMC2, HNRNPU, SART1, EPB41L2, C1orf35, TEP1, DDX31, WDR45B, UPF3B, USP24, CDC20, CPEB4, E2F2, DYNC1LI1, PTTG1IP, STMN1, USP33, SPTAN1, RNASEL, GTF3C5, PATL1, CDV3, ZFP91, PFDN6, FMR1, CCDC124, HOOK1, AGFG1, ABCF3, GRSF1, BYSL, STAU2, MTMR6, CCZ1, GGA1, RPS2, ZC3HAV1, NUDT21, TLN1, NCOR2, ZPR1, MLXIP, C1orf50, RUVBL2, DLGAP5, WDR36, RC3H2, SRP68, WDR75, AP3S2, NUP107, PRRC2C, MYH9, SH3GLB2, MSTO1, C1orf198, PLEC, URI1, OPTN, PPIG, PARP4, OSCP1, CORO7, TDRD7, ARCN1, PDLIM1, TXNDC9, PLIN3, KIAA0825, IQCC, SWT1, CDK1, ACOT1, ELAVL2, FBF1, HAUS8, SPOCD1, DSP, ATAD2, LPP, ZNF536, ANKRD28, YTHDF2, AMPD2, CNOT12, E2F5, ANXA1, PROSER3, CEBPG, IPO7, CUL1, VIM, PPME1, CHMP4B, EIF4B, TTC28, SAMD4B, MKI67, NME2, RNF114, PEX5, WDR44, ARL6IP5, MEIOC, RBPMS, AP3S1, ENSA, LARP6, HDLBP, CNN2, LZIC, FARSA, VARS1, WASF2, CDCA5, PHGDH, TDRD3, NMT1, TSLIG3B, ATXN2, CDKN2AIP, AMOTL1, MAP7D2, MAP4K5, HK2, HMMR, TMOD3, ATF6, TSNAX, TMSB10, PROSER2, PGLS, FLNA, RPL6, UPF1, NCOA7, CLMN, RPL14, DLD, MRPS31, COMMD8, RAPGEF6, BIRC6, UBAP1, ALG13, VCPIP1, COBLL1, CUL4A, TMEM263, SNRNP200, DIAPH1, RAD51C, GCC2, PPFIA1, MAPT, PTPN23, CTNNA1, LYPLAL1, NONO, ITPRID2, CEP295, CWC27, PSMC5, EIF4EBP1, AATF, FAM120A, LSG1, DVL3, TTC9C, BRAP, AMOT, FBXO5, CCT7, CDC7, AIP, ELOA, MOB3B, KIAA1671, KATNB1, BORA, COPG2, FKBP8, CCT8, MCM7, NOP53, FUNDC2, ENO1, CALD1, KRT18, ANKS1A, RPAP3, AVEN, KIF5B, PAK4, RASA1, MRE11, PSMA4, HECA, PTPN1, EEF1B2, ERC1, CAPZA2, SORBS2, DNM1L, COQ8A, PTBP1, KTN1, DNAJC1, AHCY, SEC22B, CDC25C, ARFGAP3, KHSRP, XRN1, GON4L, TTF2, HELZ, SULT1A1, ZYX, POLR3A, CCDC138, DPYSL2, ZC2HC1A, UBIAD1, TCP1, RSPRY1, SECISBP2L, SNX9, PPP2R5D, TACC1, H2BC15, TSTD2, CDC37L1, SUFU, WNK2, CSPP1, PTPN12, NUMBL, ROCK1, NPAS4, PHB2, DENND6A, YWHAE, HBS1L, SEC61B, STEEP1, LTV1, SH2B2, EIF3H, MATR3, GOLGB1, ADAR, SHTN1, CDC27, TXN, LZTFL1, SNRPE, COMMD10, PURB, TUBGCP2, PFN1, RABL3, NEK1, SPATA2, BPNT1, PSME3IP1, TXLNG, ZWINT, CCDC102A, CBS, HNRNPF, PIK3C2A, CCAR2, TRAPPC5, LCA5, RPS10, SND1, FAM161A, TWF2, UBL4A, MINK1, RNF214, PPP1R2, MACF1, PCBP1, SPAG9, KANK2, RPL19, DDHD1, GSPT2, TNRC6B, TEX2, SLC29A1, VPS39, C1orf52, TARS1, KIF23, SON, PPP1R35, GRK2, PPFIBP1, STK26, LGALS4, VAPB, PKN3, MRTFB, ZMAT2, MCAM, JCAD, NISCH, PSAT1, TUBA1C, STON1, HSPA4L, LBR, CAPZA1, H1-4, UPF2, DCP2, CUEDC2, CLCC1, RNF10, TK1, RANBP2, NBR1, SAV1, TRIM56, TROAP, PATJ, MPRIP, FAM117B, EEF2, NRBF2, RNASEH2A, KIF1C, ALMS1, LARP1, ANKHD1, CPAP, EML4, FAM50A, NUP88, EFHD1, PIM3, REPS1, EPB41, ZNF629, NUDCD2, PIK3AP1, CHAMP1, RINL, CC2D1A, SLC1A5, PUM1, MCRIP1, CASC3, STAMBPL1, EGF, PRRC2A, TEX9, EIF4E2, ITPK1, ZFAND6, NDC1, DDX39B, EIF5, NUDCD3, TCF12, MAP1B, DHX29, BRIP1, FAR2, BACH2, KLHL27, EXOSC8, MTFR1, SASS6, ZGRF1, RDX, BLTP3B, PRDX6, ZFP69B, MTF1, LSM14B, IARS2, SMG9, TRIP4, WDR18, NUP214, CDC42BPB, CEP85L, MVB12A, SACK1B, TXLNA, CDC16, PC, MCM4, ATXN2L, SMCR8, OCRL, AFDN, FAM13A, ABL2, CNOT4, CEP43, RANGAP1, EEF1G, CCDC97, IK, EPRS1, POLR2H, ARHGAP21, TANC1, CHERP, SNAP47, H2AC14, CHMP5, ZFP36L2, DDX18, CCT2, FAM107B, SNUPN, H3C15, STMN3, PTPN14, AAGAB, DCP1A, EIF3C, SERBP1, YBX1, PIP4K2C, PTPMT1, NAA30, SLCO4A1, CFL1, APC, TP53BP2, DRG2, SNAP29, PLCH1, NCOR1, CRMP1, RPS3A, PCCA, DCP1B, CSRP2, RIOK1, TTC1, PCNP, EEF1D, HNRNPL, ILF3, SNRPC, KNL1, AHR, DIAPH3, CCDC28B, VBP1, PDE10A, ATG2A, RAN, PNRC2, ZC3H14, SMG8, PSMD6, GNE, ADAMTS2, NPM1, WDR41, TOP3B, GIGYF1, ISYNA1, SYF2, GEN1, LSM14A, HNRNPA2B1, SLK, PTBP3, CEP192, HELLS, RAB11FIP1, VPS33B, DDX46, NAV1, DCLK1, SNX17, IGF2BP3, NUP42, GSTO1, MCM10, G3BP1, HINT1, AHCYL1, ECT2, GTF3C1, MYO1E, RPS18, SUGP2, SF3B5, SNX6, UBE2M, ABRACL, MTUS1, FRY, FHL1, DDX42, MAP7D3, USP8, GTSE1, ENTR1, SHROOM3, CEP170, SMN1, ESYT1, PSME1, PROSER1, WASL, N4BP2, LLGL1, NUDT12, IQCB1, ARHGEF18, USO1, GPATCH1, CKAP4, FUBP3, MYOM2, REL, ANXA2, DDX10, SH3GL1, SPICE1, EDC3, ABI1, AIF1L, SMG7, IFT172, RC3H1, XRCC6, WDR77, CDC37, ZC3H3, KDM3B, SIPA1L1, MKRN2, FAM114A2, PALD1, ANKLE2, CHMP1A, TCF20, EDF1, COPA, COPZ1, UNC45A, CFAP298, ABCC5, HMGA1, BLTP3A, TACC3, CCNDBP1, SKA3, RPL29, MAP4K4, PIK3C2B, MADD, CRCP, GLMN, SEC23IP, SDCBP, CEP55, SH3KBP1, ACLY, MAP7D1, RABGAP1L, CTTN, GCN1, FBRSL1, SEC31A, RRP1B, AKAP1, HSPD1, KCNH8, PNRC1, MARCKS, ZC3H7A, STAM, CUL4B, PADI4, ASNS, OGA, KNSTRN, IRS4, MAP1A, GPATCH4, HNRNPA1, USP45, CAMSAP1, PKN1, IBTK, RUFY1, ARPC5, FLOT2, BEND3, DCTN1, VPS28, PYM1, PTTG1, CKAP2, POP4, ANAPC1, CCT6A, LRRC59, PTCD3, VAMP3, KIF7, RAB11FIP5, MAP7, AHNAK, GEMIN5, CCDC9, MIF, ACTR2, SF3B2, IGBP1, MAPRE1, TRIM25, CORO1C, GINS4, HAUS6, BCAS3, DDX27, PDAP1, FSCB, CCP110, CNOT3, BRCA1, CNOT2, PAK2, OTUD7B, TDRP, N4BP1, ACACA, MYO9A, PAICS, GANAB, PLK1, USP10, FHOD1, FXR2, SYMPK, ABCF1, CARMIL1, SYNRG, LIG3, YTHDF3, JPT1, WDR59, NEDD1, GAPVD1, RAB3GAP1, CHORDC1, HSPA1B, HARS1, NUP188, MIB2, RPLP0, SURF6, TNRC6C, GPBP1L1, LATS1, TACC2, NACA, ATG2B, HBQ1, BCAP31, ANKRD17, ARHGAP1, COG1, SYNCRIP, MAGED2, TOM1L1, UBE2V1, UBAP2, NUDT5, SUGT1, XIAP, PDXDC1, GPBP1, SRP54, LEMD3, MZT2A, EXD2, HUWE1, KLC1, FXR1, UNK, DPH5, ZFP36L1, TFDP1, SEC16A, WIPI2, DDX6, PRPF18, PMS1, MARF1, ANKRD52, TRAP1, PSMD1, KIF16B, VPS4A, RPS20, ODAD2, MTDH, LIMCH1, RABL6, VCP, PLEKHG2, TBCB, YBX3, SMG1, SCP2, DNAJC12, PXN, ARF1, DHX57, METAP2, CHD1, TIAL1, ESYT2, FRMD4B, AKAP9, JMY, UBE2V2, RPS17, FAM89A, GTPBP1, WDR20, PRKAR2A, HSPH1, STAMBP, ZCCHC3, TBC1D25, NUP98, PSME3, SNCB, NUP93, NOB1, EIF3D, SEC63, C1orf122, GTF2I, TOMM20, CCDC120, DYNC1LI2, AFAP1L1, PHF8, LARP4B, SYAP1, HSP90AA1, BCR, PPP1CA, TPX2, ABCF2, NCKAP5L, ZBED8, MYO6, NAB1, PPP1R12A, PCM1, TSC2, EXOC7, HGS, BAG2, MLH3, PEA15, PABPC1, SIM2, PKN2, TBC1D5, SCIN, ECHS1, R3HDM1, AKAP12, PAWR, CFAP97, KIF11, TSN, THRAP3, ZNF609, ADO, PLEKHA5, ARHGAP12, YTHDC2, TANK, RTL8A, MICAL3, GAK, TIMM44, PGK1, ACTMAP, MPHOSPH9, SACS, STRN4, RABGAP1, INPP5B, AKR1A1, SMAP2, CAST, PALLD, PRRC1, VEZT, HNRNPUL1, TAF7, SCRIB, CHMP7, HNRNPM, FBXO9, HAUS4, SLC25A6, GGA3, TAGLN2, NOSIP, CHUK, MYCBP, PARP1, ARHGAP35, FKBP7, CCNB1, BORCS6, PEX19, ATG3, TNRC6A, EFHD2, UBAP2L, RAB11FIP2, SGSM3, CPEB2, BRCC3, NECAP2, CLINT1, ORC3, STAT1, ODF2, UNG, EIF4E, DOCK7, WDR62, UTRN, HAT1, CYLD, SECISBP2, PSMD14
Column: 42003_2024_6112_MOESM8_ESM.xlsx-b_TurboID-Gene_Names

Paper: PMC11082246 (part 1 of 2)
